Source: Rummagene, which extracts columns of genes from supplementary tables. Genes are given as human symbols even where the study used another organism, and not in the table's order.

Genes (11): TOP2A ERG TTK PEAR1 BIRC5 CCNB1 CDKN3 FEN1 HSPG2 UBE2T NEK2
Column: cancers-13-01768.nxml--Gene_Symbol
Caption: with FEN1, BIRC5, and NEK2 [64]. The associated drugs and PMIDs are listed in **Table 2**  Potentially drugable hub genes in network modules positively associated with cell origin or angiogenic activation and the respective drugsModule: M1BIRC5CCNB1CDKN3FEN1NEK2TOP2ATTKUBE2TModule: M14HSPG2PEAR1ERG

Paper: PMC8067977
